Paper: PMC11897183
Gene lists read by software from the paper's tables and supplementary files (Rummagene). Names were converted to human gene symbols, whatever the organism studied; row order is not kept.

Column: 41597_2025_4717_MOESM1_ESM.docx-0-Sector_code
Genes (18): RPS5, RPS18, RPS16, RPS13, RPS20, RPS19, RPS27, RPS21, RPS15, RPS26, RPS28, RPS23, RPS29, FAU, PSMD1, RPS24, RPS17, RPS25

Column: 41597_2025_4717_MOESM1_ESM.docx-4-Sector_code
Genes (16): RPS28, RPS20, RPS15, RPS13, RPS26, RPS19, RPS18, RPS27, RPS16, RPS25, RPS17, RPS23, RPS29, FAU, RPS24, RPS21
